Paper: PMC3939043
Source: Rummagene, which extracts columns of genes from supplementary tables. Genes are given as human symbols even where the study used another organism, and not in the table's order.

Column: v1.xml-Table_1-Gene_Name
Genes (58): ABCA1, ADD3, AFF1, ARHGEF40, B2M, BCL2, BMPR1B, CALD1, CASP6, CCL5, CFLAR, CUX1, DTNA, DTX3L, ELK4, ETV6, FLNA, FYCO1, FYN, HERC5, IKZF4, IRF7, ISG15, ITGB5, ITPKB, ITSN1, KLC1, KMT2C, KTN1, LAMC1, LGALS3BP, LMNB2, LPP, MACF1, MYO10, NECAP2, NEO1, NIPBL, PARP10, PTBP1, RBCK1, REST, RIGI, SCRIB, SP100, SP110, STAG2, STAT1, STON2, TAP1, TBL1X, TCF3, TEAD1, TJP1, TNPO1, USP18, WASF2, WWTR1

Column: v1.xml-Table_1-Gene_Name_1
Genes (55): ACSL6, ARHGEF26, BATF2, BBX, BTN3A1, BTN3A2, BTN3A3, CLCA4, CTDSP2, FGD4, GPNMB, IFI27L2, IFI44L, IFIH1, IFIT2, KLF2, LAMB2, LATS2, LIMD1, LRP10, LRP4, MAML2, MED13L, MSI2, NFIA, NFIB, NLRC5, NPAS3, OAS1, PARP12, PARP14, PARP9, PMP22, PSMB8, PSMB9, PTAR1, PXDC1, RNF213, SAMD4A, SAMD9, SAMD9L, SEC14L2, SGPL1, TBC1D2B, TCF7, TCF7L1, TP53INP1, TRIM14, TRIM56, TRPS1, XAF1, ZBTB20, ZBTB47, ZC3HAV1, ZDHHC3
